Paper: PMC3045878
Source: Rummagene, which extracts columns of genes from supplementary tables. Genes are given as human symbols even where the study used another organism, and not in the table's order.

Column: 1471-2350-12-23.nxml--TF
Caption: To adjust for multiple testing we applied a Bonferroni correction (not shown in Table **1**)  Genotyping of 12 SNPS that locate in transcription factor binding sites in low-penetrance CRC lociGATA2-FOXL1GATA2BRCA1GATA1FOXL1GATA3-FOXC1GATA3MZF1FOXJ3TFAP2A
Genes (8): GATA2, FOXJ3, TFAP2A, GATA1, MZF1, FOXL1, GATA3, BRCA1
